Paper: PMC4963260
Source: Rummagene, which extracts columns of genes from supplementary tables. Genes are given as human symbols even where the study used another organism, and not in the table's order.

Column: v1.xml-Table_1-Associatedgene_symbol
Genes (28): JMJD7, CAMK1D, CPNE2, DENND2D, CD82, PRDM8, LAMB3, TRPV3, LAPTM5, LRP5, VASN, ILDR1, DYSF, TBX4, PAX8, RUNX1, CCM2, BST2, ULK4, LRMDA, ASPSCR1, NFATC1, FGFRL1, KDM4B, ZNF549, SPRY4, TUBAL3, TENM4

Column: v1.xml-Table_3-Associatedgenesymbol
Genes (10): NCOR2, ATOH8, MAFF, RORA, TBX4, NFATC1, ZHX2, ZNF395, ZBTB16, BCL6
